Paper: PMC10257900
Gene lists read by software from the paper's tables and supplementary files (Rummagene). Names were converted to human gene symbols, whatever the organism studied; row order is not kept.

Column: peerj-11-15117-s010.docx-0-Unnamed_0
Caption: with values ranging from ∼0.10 to 0.24; P < 0.05, showing structuring among them (**Table S3**)  Pairwise FST values using eight microsatellites loci for Paracheirodon axelrodiPairwise FST values using eight microsatellites loci among Orinoco and Negro basin populations for Paracheirodon axelrodi. Significantly different values (P < 0.05) are shown in bold. CAR: Puerto Carreño; GV: San José del Guaviare; IN: Puerto Inírida; PG: Puerto Gaitan; CUC: Cucui; SGC: São Gabriel da Cachoeira; SI: Santa Isabel; BAR: Barcelos  Click here for additional data file
Genes (5): CD44, SI, FST, SGCB, JUP
